Paper: PMC10168378 (part 2 of 2)
Gene lists read by software from the paper's tables and supplementary files (Rummagene). Names were converted to human gene symbols, whatever the organism studied; row order is not kept.

Column: media-6.xlsx-KOLF2_1_APOE3-gene; media-6.xlsx-KOLF2_1_APOE4-gene; media-6.xlsx-WTC11_APOE3-gene; media-6.xlsx-WTC11_APOE4-gene; media-3.xlsx-WTC11_H1_Screen_SerumFree_D14-gene; and 2 more
Genes (2309): AADACL2 AADAT AAK1 AANAT AARS1 AARS2 AASS ABAT ABCC2 ABCC8 ABCC9 ABCE1 ABCG1 ABL1 ABL2 ABO ACACA ACACB ACAD8 ACADS ACADSB ACAN ACAT1 ACAT2 ACCS ACE ACE2 ACHE ACOT13 ACOX1 ACP1 ACP2 ACP3 ACP4 ACP5 ACP6 ACSL1 ACSL3 ACSL4 ACSS2 ACTA1 ACTR2 ACVR1 ACVR1B ACVR1C ACVR2A ACVR2B ACVRL1 ACY1 ACY3 ACYP2 ADAM33 ADAMTS5 ADCK1 ADCK2 ADCK5 ADH1B ADH1C ADH4 ADH5 ADK ADORA1 ADORA2A ADORA2B ADORA3 ADRA1A ADRA1B ADRA1D ADRA2A ADRA2B ADRA2C ADRB1 ADRB2 ADRB3 ADSS1 AFG3L2 AGTR1 AGTR2 AGXT AGXT2 AHCY AK1 AK2 AK3 AK4 AK5 AK7 AK8 AKAP1 AKAP10 AKAP11 AKAP12 AKAP13 AKAP14 AKAP3 AKAP4 AKAP5 AKAP6 AKAP7 AKAP8 AKAP8L AKAP9 AKR1A1 AKR1B1 AKR1B10 AKT1 AKT2 AKT3 ALAS1 ALAS2 ALDH18A1 ALDH1A2 ALDH1B1 ALDH1L1 ALDH3A1 ALDH3A2 ALDH3B1 ALDH4A1 ALDH5A1 ALDH9A1 ALK ALLC ALOX5 ALPG ALPI ALPK1 ALPK2 ALPK3 ALPL AMHR2 AMN AMT AMY2A AMY2B ANKK1 ANXA2 ANXA3 ANXA5 APCS APOE APOH APRT ARAF ARF1 ARF4 ARF6 ARHGAP26 ARL1 ARL3 ARL5B ARPC1B ARPC2 ARPC3 ARPC4 ARPC5 ARSA ART1 ASGR2 ASPA ASRGL1 ASS1 ATM ATOX1 ATP1A1 ATP2A1 ATP2C1 ATP4A ATP5F1A ATP5F1B ATP5F1C ATP6V1A ATP6V1B2 ATP6V1C1 ATP8A1 ATR AURKA AURKAIP1 AURKB AURKC AVPR1A AVPR1B AVPR2 AXL AZGP1 B2M B4GALT1 B4GALT2 B4GALT3 B4GALT4 BACE1 BAG1 BAIAP2L1 BBOX1 BCAT2 BCKDK BCR BDH1 BDKRB2 BEGAIN BGLAP BHMT BHMT2 BLK BLVRA BLVRB BMP2K BMPR1A BMPR1B BMPR2 BMX BPHL BPI BRAF BRD2 BRD3 BRD4 BRDT BRSK1 BRSK2 BST1 BTK BUB1 BUB1B C17orf75 C1QA C1QB C1QC C1R C1S C3 C4A C4B C5 C8G CA1 CA10 CA11 CA12 CA13 CA14 CA2 CA3 CA4 CA5A CA5B CA6 CA7 CA8 CA9 CACNA1A CACNA1B CACNA1C CACNA1D CACNA1I CACNA1S CACNA2D1 CACNA2D2 CACNB1 CACNB2 CACNB3 CACNB4 CACNG1 CALM1 CALM2 CALM3 CALR CALY CAMK1 CAMK1D CAMK1G CAMK2A CAMK2B CAMK2D CAMK2G CAMK2N1 CAMK4 CAMKK1 CAMKK2 CAMKV CAMLG CAMP CANT1 CANX CAPN1 CAPNS1 CARTPT CASK CASP7 CASR CAST CAT CAVIN3 CAVIN4 CBR1 CBS CCKAR CCL8 CCR5 CCT3 CD1A CD1D CD209 CD247 CD33 CD3D CD3E CD3G CD4 CD46 CD52 CD55 CD80 CD86 CDA CDC14A CDC14B CDC25A CDC25B CDC25C CDC42BPA CDC42BPB CDC42BPG CDC42SE2 CDC7 CDH5 CDK1 CDK10 CDK11A CDK11B CDK12 CDK13 CDK14 CDK15 CDK16 CDK17 CDK18 CDK19 CDK2 CDK20 CDK3 CDK4 CDK5 CDK5R1 CDK5R2 CDK6 CDK7 CDK8 CDK9 CDKL1 CDKL2 CDKL3 CDKL4 CDKL5 CDKN1A CDKN1B CDKN1C CDKN2A CDKN2B CDKN2C CDKN2D CDKN3 CDO1 CEACAM1 CEACAM5 CEL CELA1 CELA2A CERK CERKL CES1 CFB CFD CFL1 CFTR CGA CHD1 CHEK1 CHEK2 CHIA CHIT1 CHKA CHKB CHM CHRM1 CHRM2 CHRM4 CHRM5 CHRNA1 CHRNA10 CHRNA2 CHRNA3 CHRNA4 CHRNA5 CHRNA6 CHRNA7 CHRNA9 CHRNB1 CHRNB2 CHRNB3 CHRNB4 CHRND CHRNE CHRNG CHUK CIB2 CIB3 CILK1 CINP CIT CKB CKM CKMT1A CKMT1B CKMT2 CKS2 CLC CLCN2 CLCNKA CLEC3B CLK1 CLK2 CLK3 CLK4 CLPB CLPP CLPS CLPX CMA1 CMAS CMPK1 CNKSR1 CNKSR3 CNR1 CNR2 COL2A1 COMP COMTD1 COQ8A COQ8B COX5A COX5B COX6A2 COX7A1 COX7B COX7C COX8A COXFA4L2 CP CPA1 CPB1 CPD CPE CPO CPS1 CPT2 CRAT CRB2 CRH CROT CRP CRPPA CRYBB1 CRYZ CS CSAD CSF1R CSF2RA CSF2RB CSK CSNK1A1 CSNK1A1L CSNK1D CSNK1E CSNK1G1 CSNK1G2 CSNK1G3 CSNK2A1 CSNK2A2 CSNK2B CTDNEP1 CTDP1 CTDSP1 CTDSP2 CTDSPL CTH CTLA4 CTNS CTRB1 CTSF CTSG CTSH CTSK CTSL CTSS CTSV CUBN CUTA CXCL10 CXCR1 CYB5A CYB5B CYB5R1 CYC1 CYGB CYP2C18 CYP2C8 CYP2C9 CYP2D6 CYP3A5 CYP4A11 CYSLTR1 CYSLTR2 CYTH2 CYTH3 DAO DAPK1 DAPK2 DAPK3 DAPP1 DARS1 DARS2 DBF4 DBH DBI DCD DCK DCLK1 DCLK2 DCLK3 DCPS DCTD DCXR DDAH1 DDAH2 DDC DDR1 DDR2 DDX39B DECR1 DGKA DGKB DGKD DGKE DGKG DGKH DGKI DGKK DGKQ DGKZ DGUOK DHCR7 DHFR2 DHODH DHPS DHRS11 DHRS4 DHRS4L2 DLAT DLD DLG4 DMPK DNASE1 DNPEP DNTT DOK1 DOLPP1 DPEP1 DPH5 DPP4 DPP6 DRD1 DRD2 DRD3 DRD4 DRD5 DSTN DSTYK DTYMK DUSP10 DUSP11 DUSP12 DUSP14 DUSP15 DUSP16 DUSP18 DUSP19 DUSP2 DUSP21 DUSP22 DUSP23 DUSP3 DUSP6 DUSP7 DUSP8 DUT DYRK1A DYRK1B DYRK2 DYRK3 DYRK4 EARS2 ECE1 EDA EEA1 EEF2 EEF2K EFNB2 EGFR EGLN1 EGLN2 EGLN3 EHHADH EIF2AK1 EIF2AK2 EIF2AK3 EIF2AK4 ELANE ELOVL4 ELP1 ELSPBP1 EN2 ENO3 ENOPH1 ENPEP ENPP1 ENPP2 ENPP3 EPHA1 EPHA10 EPHA2 EPHA3 EPHA4 EPHA5 EPHA6 EPHA7 EPHA8 EPHB1 EPHB2 EPHB3 EPHB4 EPHB6 EPHX2 EPM2A EPN1 EPOR EPRS1 EPS8L1 EPX ERBB2 ERBB3 ERBB4 ERN1 ERN2 ERO1B ESD ESRRG ETFDH ETNK1 ETNK2 EXTL2 F10 F11 F13A1 F2 F2R F3 F5 F7 F9 FAAH FABP6 FADS1 FADS2 FAH FARS2 FARSA FARSB FASTK FBP1 FBP2 FCER1A FCER1G FCGR3A FCGR3B FCRL2 FCSK FDX1 FDXR FECH FER FES FFAR1 FGA FGB FGF4 FGFR1 FGFR2 FGFR3 FGFR4 FGG FGGY FGR FLT1 FLT3 FLT3LG FLT4 FN3K FN3KRP FNTA FNTB FOLH1 FOLR2 FOLR3 FPGS FPR1 FRK FSHR FST FTCD FTH1 FTL FXYD2 FYN G6PC1 G6PC2 G6PC3 GAA GABBR1 GABBR2 GABRA1 GABRA2 GABRA3 GABRA4 GABRA5 GABRA6 GABRB1 GABRB2 GABRB3 GABRD GABRE GABRG1 GABRG2 GABRG3 GABRP GABRQ GABRR1 GABRR2 GABRR3 GAD1 GAD2 GADL1 GAK GALE GALK1 GALK2 GALM GALNT1 GAPDH GAPDHS GART GATM GBA1 GCA GCAT GCDH GCGR GCH1 GCK GCSH GDI1 GET3 GFER GFUS GGCX GGPS1 GHRHR GIT1 GIT2 GK GK2 GK5 GKAP1 GLA GLDC GLIPR2 GLP1R GLP2R GLRA1 GLRA2 GLRA3 GLRB GLRX GLRX2 GLS GLS2 GLT6D1 GLTP GLUD1 GLUD2 GLUL GLYAT GLYATL1 GLYATL2 GM2A GMDS GMPR GNAT1 GNB1 GNE GNG2 GNGT1 GNLY GNMT GNPDA1 GNRHR GOT1 GOT2 GP1BA GP9 GPD1 GPR18 GPRC5A GPT2 GPX1 GPX2 GPX3 GPX5 GPX6 GPX7 GPX8 GRIA1 GRIA2 GRIA3 GRID1 GRID2 GRIK2 GRIK3 GRIK4 GRIK5 GRIN1 GRIN2C GRIN2D GRIN3A GRIN3B GRK1 GRK2 GRK3 GRK4 GRK5 GRK6 GRK7 GRM2 GRM4 GRM7 GRM8 GSK3A GSK3B GSR GSS GSTA2 GSTA3 GSTA4 GSTA5 GSTK1 GSTM4 GSTO1 GSTO2 GSTT2 GUCA1A GUCY2C GUCY2D GUCY2F GUK1 GUSB GYG1 GZMB H6PD HACD1 HACD2 HADH HADHA HAGH HAL HAO1 HAO2 HARS1 HASPIN HBA1 HBB HBG1 HCK HCN2 HCRT HDC HEXB HGS HIBADH HIBCH HIF1AN HINT1 HIPK1 HIPK2 HIPK3 HIPK4 HK1 HK2 HK3 HLA-A HLA-B HLA-DQA2 HLA-DQB1 HLA-DRB1 HLCS HMGCL HMGCR HMGCS1 HMOX2 HNF4G HNMT HPD HPGDS HPN HPRT1 HPX HRH1 HRH2 HRH3 HRH4 HS3ST1 HS3ST3A1 HSD11B2 HSD17B10 HSD17B11 HSD17B6 HSD17B7 HSD17B8 HSPG2 HTR1A HTR1B HTR1D HTR1E HTR1F HTR2A HTR2B HTR2C HTR3A HTR4 HTR6 HTR7 HUNK IARS1 IARS2 IBTK IDE IDH3A IDH3B IDH3G IFNAR2 IFNGR1 IFNGR2 IGF1R IGFBP7 IGSF10 IKBKB IKBKE IKBKG IL11RA IL2RB IL2RG IL3RA IL4I1 IL5 IL6R ILK ILKAP IMPA1 INPP1 INPP4B INPP5A INPP5B INPP5D INPP5E INPP5F INPP5J INPP5K INPPL1 INS INSR INSRR IP6K1 IP6K2 IP6K3 IRAK1 IRAK1BP1 IRAK2 IRAK3 IRAK4 IRGC ISG20 ISYNA1 ITGA2B ITGA4 ITGAL ITK ITPA ITPK1 ITPKA ITPKB ITPKC IYD JAK1 JAK2 JAK3 JAKMIP1 KALRN KARS1 KAT2A KAT5 KCNA1 KCNA4 KCNC4 KCND2 KCND3 KCNE1 KCNH2 KCNH6 KCNH7 KCNJ1 KCNJ11 KCNJ12 KCNJ3 KCNJ5 KCNJ6 KCNJ8 KCNK1 KCNK2 KCNK3 KCNK6 KCNK9 KCNMA1 KCNMB1 KCNMB2 KCNMB3 KCNMB4 KCNN1 KCNN2 KCNN3 KCNN4 KCNQ1 KCNQ2 KCNQ3 KDM5D KDR KHK KIDINS220 KIF1A KIF3B KIF5B KIT KLK1 KLK6 KRT12 KRT7 KRT8 KRTAP5-3 KSR1 KSR2 KYAT1 KYAT3 KYNU L3MBTL1 LALBA LAMTOR3 LAP3 LARS1 LARS2 LAT LATS1 LATS2 LCK LCMT1 LCMT2 LCN2 LCN9 LCT LCTL LDHAL6A LDHAL6B LDHC LGALS2 LGALS7 LGALS9 LGSN LHCGR LHPP LIAS LIMK1 LIMK2 LIPA LIPF LIPJ LIPT1 LMAN1 LMTK1 LMTK2 LMTK3 LPA LPL LRAT LRP1 LRRK1 LRRK2 LSM6 LSS LTA LTA4H LTC4S LTF LTK LY96 LYN LYZ M6PR MADD MAGI2 MAGI3 MAK MAN1A1 MAN1B1 MAN2A1 MAOB MAP1A MAP2K1 MAP2K2 MAP2K3 MAP2K4 MAP2K5 MAP2K6 MAP2K7 MAP3K1 MAP3K10 MAP3K11 MAP3K12 MAP3K13 MAP3K14 MAP3K15 MAP3K19 MAP3K2 MAP3K20 MAP3K3 MAP3K4 MAP3K5 MAP3K6 MAP3K7 MAP3K8 MAP3K9 MAP4K1 MAP4K2 MAP4K3 MAP4K4 MAP4K5 MAPK1 MAPK10 MAPK11 MAPK12 MAPK13 MAPK14 MAPK15 MAPK3 MAPK4 MAPK6 MAPK7 MAPK8 MAPK8IP1 MAPK8IP2 MAPK8IP3 MAPK9 MAPKAP1 MAPKAPK2 MAPKAPK3 MAPKAPK5 MAPKBP1 MARCKS MARK1 MARK2 MARK3 MARK4 MASP2 MAST1 MAST2 MAST3 MAST4 MASTL MAT1A MAT2A MATK MB MBL2 MC2R MCCC1 MCCC2 MCFD2 ME2 ME3 MED1 MELK MERTK MET METAP1 METAP2 MGAM MGAT1 MGST1 MGST2 MGST3 MINK1 MINPP1 MKNK1 MKNK2 MLKL MMAA MMAB MMACHC MME MMP1 MMP10 MMP11 MMP12 MMP13 MMP16 MMP17 MMP19 MMP20 MMP21 MMP24 MMP25 MMP26 MMP27 MMP28 MMP3 MMP7 MMP8 MMUT MOCOS MOK MOS MPRIP MR1 MS4A1 MS4A2 MSRA MST1R MTAP MTFMT MTHFD2 MTM1 MTMR1 MTMR10 MTMR11 MTMR12 MTMR14 MTMR2 MTMR3 MTMR4 MTMR6 MTMR7 MTMR8 MTMR9 MTNR1A MTNR1B MTOR MTR MTRR MTTP MUC2 MUSK MVK MYH14 MYH7 MYL12A MYL6B MYLK MYLK2 MYLK3 MYLK4 MYO1D MYO3A MYO3B NADK NADSYN1 NAGA NAGK NAGLU NAGPA NAGS NAPB NARS1 NARS2 NCAN NCOA5 NDST1 NDUFA1 NDUFA10 NDUFA11 NDUFA12 NDUFA2 NDUFA5 NDUFA6 NDUFA7 NDUFA8 NDUFA9 NDUFAB1 NDUFB1 NDUFB10 NDUFB3 NDUFB4 NDUFB5 NDUFB6 NDUFB7 NDUFB9 NDUFC1 NDUFC2 NDUFS1 NDUFS2 NDUFS3 NDUFS4 NDUFS5 NDUFS6 NDUFS8 NDUFV1 NDUFV2 NDUFV3 NEDD8-MDP1 NEK1 NEK10 NEK11 NEK2 NEK3 NEK4 NEK5 NEK6 NEK7 NEK8 NEK9 NEU1 NEU2 NFS1 NGB NGF NID1 NIM1K NISCH NLK NME1 NME2 NME3 NME4 NME5 NME6 NME7 NMNAT1 NMNAT3 NMRAL1 NMT1 NMT2 NNMT NNT NOXO1 NPC1L1 NPPB NPR1 NPR2 NPR3 NPSR1 NPY2R NQO1 NQO2 NR1H2 NR1H3 NR1H4 NR1I2 NR1I3 NR3C2 NRBP1 NRBP2 NRGN NRIP1 NRK NSDHL NSF NT5C NT5C2 NT5M NTRK1 NTRK2 NTRK3 NTSR2 NUAK1 NUAK2 NUCKS1 NUDT9 OAS1 OAT OAZ2 OAZ3 OBSCN ODC1 OGDH OGFOD1 OGFOD2 OPLAH OPRD1 OPRK1 OPRL1 OPRM1 OTC OXCT1 OXCT2 OXSR1 OXT OXTR P2RY12 P2RY2 P3H1 P3H2 P3H3 P4HA1 P4HA2 P4HB P4HTM PACSIN1 PACSIN2 PACSIN3 PADI1 PADI2 PADI3 PADI4 PADI6 PAEP PAH PAICS PAK1 PAK2 PAK3 PAK4 PAK5 PAK6 PAM PANK1 PANK2 PANK3 PANK4 PANX1 PAPOLA PAPSS1 PARK7 PARP15 PARS2 PASK PBK PCBD1 PCCB PCK1 PCMT1 PCSK1 PCSK2 PCTP PCYT1A PCYT1B PDC PDE10A PDE11A PDE1B PDE3A PDE3B PDE4B PDE4C PDE6G PDE6H PDE7A PDE7B PDE8A PDE8B PDE9A PDF PDGFRA PDGFRB PDHA1 PDHA2 PDHB PDIK1L PDK1 PDK2 PDK3 PDK4 PDLIM5 PDP1 PDP2 PDPK1 PDPR PDXDC1 PDXK PDXP PEAK1 PECR PFAS PFKFB1 PFKFB2 PFKFB3 PFKFB4 PFKL PFKM PFKP PFN1 PFN2 PGA3 PGAM2 PGD PGGT1B PGK1 PGK2 PGLYRP3 PHGDH PHKA1 PHKA2 PHKB PHKG1 PHKG2 PHOSPHO1 PHOSPHO2 PHPT1 PHYH PI4K2A PI4K2B PI4KA PI4KB PICK1 PIGA PIK3AP1 PIK3C2A PIK3C2B PIK3C2G PIK3C3 PIK3CA PIK3CB PIK3CD PIK3CG PIK3R1 PIK3R2 PIK3R3 PIK3R4 PIK3R5 PIKFYVE PIM1 PIM2 PIM3 PINK1 PIP PIP4K2A PIP4K2B PIP4K2C PIP5K1A PIP5K1B PIP5K1C PIP5KL1 PIPOX PISD PITPNA PKDCC PKIA PKIB PKIG PKLR PKM PKMYT1 PKN1 PKN2 PKN3 PLA2G1B PLA2G2D PLA2G2E PLA2G7 PLAU PLAUR PLCL1 PLEKHA1 PLEKHA4 PLIN3 PLK1 PLK2 PLK3 PLK4 PLOD1 PLOD2 PLOD3 PLPBP PLPP1 PLPP2 PLPP3 PLPPR2 PMP2 PMVK PNCK PNKP PNLIP PNLIPRP2 PNMT PNP PNPO POMC PON1 POR PPA1 PPARD PPAT PPBP PPCDC PPEF1 PPEF2 PPFIA1 PPFIA2 PPFIA3 PPFIA4 PPIA PPIB PPIC PPIF PPIG PPIH PPM1A PPM1B PPM1D PPM1E PPM1F PPM1G PPM1L PPM1M PPME1 PPP1CA PPP1CB PPP1CC PPP1R10 PPP1R11 PPP1R12A PPP1R12B PPP1R12C PPP1R13B PPP1R14A PPP1R14C PPP1R14D PPP1R15B PPP1R16B PPP1R1A PPP1R1B PPP1R1C PPP1R2 PPP1R21 PPP1R26 PPP1R37 PPP1R3A PPP1R3B PPP1R3C PPP1R3D PPP1R3E PPP1R3F PPP1R3G PPP1R42 PPP1R7 PPP1R8 PPP1R9A PPP1R9B PPP2CA PPP2CB PPP2R1A PPP2R1B PPP2R2A PPP2R2B PPP2R2C PPP2R2D PPP2R3A PPP2R3B PPP2R5A PPP2R5B PPP2R5C PPP2R5E PPP3CA PPP3CB PPP3CC PPP3R1 PPP4C PPP4R1 PPP5C PPP6C PPT1 PPTC7 PRAG1 PRDX2 PRDX5 PRDX6 PREP PRG2 PRKAA1 PRKAA2 PRKAB1 PRKAB2 PRKACA PRKACB PRKACG PRKAG1 PRKAG2 PRKAG3 PRKAR1A PRKAR1B PRKAR2A PRKAR2B PRKCA PRKCB PRKCD PRKCE PRKCG PRKCH PRKCI PRKCQ PRKCZ PRKD1 PRKD2 PRKD3 PRKDC PRKG1 PRKG2 PRKRA PRKX PRLR PRNP PROC PRODH PROS1 PROZ PRP4K PRPS1L1 PRSS1 PRSS2 PRSS3 PRSS8 PRX PSAP PSAT1 PSKH1 PSKH2 PSPH PSTPIP1 PSTPIP2 PTDSS1 PTDSS2 PTEN PTGDR PTGER1 PTGER2 PTGER3 PTGER4 PTGFR PTGIR PTGIS PTGR1 PTGR2 PTGS1 PTH PTH1R PTK2 PTK2B PTK6 PTK7 PTP4A1 PTP4A2 PTP4A3 PTPA PTPDC1 PTPMT1 PTPN1 PTPN11 PTPN12 PTPN13 PTPN14 PTPN18 PTPN2 PTPN20 PTPN21 PTPN22 PTPN23 PTPN3 PTPN4 PTPN5 PTPN6 PTPN7 PTPN9 PTPRA PTPRB PTPRC PTPRD PTPRE PTPRF PTPRG PTPRH PTPRJ PTPRK PTPRM PTPRN PTPRN2 PTPRO PTPRR PTPRS PTPRZ1 PTS PUDP PURA PVALB PVR PXK PYCR1 PYCR2 PYCR3 PYGL PYGM QDPR QPCT QPRT RAB5A RAB7A RAB8B RAB9A RABGGTA RABGGTB RAF1 RALA RAMP1 RAMP2 RAMP3 RARG RARRES1 RBKS RBP1 RBP3 RCVRN RDH12 RDH13 RDH14 RDH5 RDH8 RDX REG1A REN RENBP RET RETSAT RFK RIDA RIOK1 RIOK2 RIOK3 RIPK1 RIPK2 RIPK3 RIPK4 RLBP1 RNASE2 RNASE3 RNASE4 RNASEL RNGTT ROCK1 ROCK2 ROR1 ROR2 RORA ROS1 RPIA RPS6KA1 RPS6KA2 RPS6KA3 RPS6KA4 RPS6KA5 RPS6KA6 RPS6KB1 RPS6KB2 RPS6KC1 RPS6KL1 RSKR RSL24D1 RTCA RXRA RXRB RXRG RYK RYR1 S100A1 S100A11 S100A12 S100A13 S100A2 S100A4 S100A7 S100B S100G S100P SAA1 SACM1L SAR1B SAXO4 SBF1 SBF2 SBK1 SBK2 SCARB1 SCGB1A1 SCLY SCMH1 SCN10A SCN11A SCN1A SCN1B SCN2A SCN2B SCN3A SCN4A SCN4B SCN5A SCN9A SCNN1A SCNN1B SCNN1D SCNN1G SCPEP1 SCTR SCYL1 SCYL2 SCYL3 SDF2 SDHA SDS SDSL SEC14L2 SEC14L3 SEC14L4 SELE SELP SEPSECS SERPINA1 SERPINA5 SERPINB2 SERPINB3 SERPINB6 SERPINC1 SERPIND1 SFTPA1 SFTPD SGK1 SGK2 SGK3 SGPL1 SGPP1 SH3KBP1 SHARPIN SHMT1 SHMT2 SHPK SI SIGLEC1 SIGLEC7 SIGMAR1 SIK1 SIK2 SIK3 SIRPA SIRPD SIRT3 SKP1 SKP2 SLC12A1 SLC12A2 SLC12A3 SLC12A4 SLC12A5 SLC12A6 SLC12A7 SLC13A1 SLC13A2 SLC13A3 SLC16A1 SLC16A2 SLC16A3 SLC16A4 SLC16A5 SLC16A6 SLC16A7 SLC16A8 SLC18A1 SLC18A2 SLC19A2 SLC19A3 SLC1A1 SLC1A2 SLC1A3 SLC1A4 SLC1A5 SLC1A6 SLC1A7 SLC22A11 SLC22A4 SLC22A5 SLC22A6 SLC22A8 SLC23A1 SLC25A10 SLC25A12 SLC25A13 SLC25A15 SLC25A18 SLC25A2 SLC25A20 SLC25A22 SLC25A29 SLC25A4 SLC25A5 SLC25A6 SLC29A1 SLC2A2 SLC32A1 SLC36A1 SLC38A3 SLC3A1 SLC5A6 SLC6A1 SLC6A14 SLC6A2 SLC6A3 SLC6A4 SLC6A5 SLC6A7 SLC6A8 SLC6A9 SLC7A1 SLC7A11 SLC7A2 SLC7A3 SLC7A4 SLC7A8 SLC7A9 SLC8A1 SLC9A1 SLCO2B1 SLK SMG1 SMOX SMPD1 SMPD4 SMS SNAP23 SNAP25 SNRK SNRPA SNU13 SNX3 SOAT1 SOAT2 SOD1 SORCS3 SORD SPEG SPHK1 SPHK2 SPHKAP SPINK6 SPIRE2 SPR SPRYD3 SPTBN1 SPTLC1 SPTLC2 SPTLC3 SQLE SRC SRMS SRPK1 SRPK2 SRPK3 SRR SSB SSH2 SSH3 SST SSTR1 SSTR2 SSTR5 ST14 STK10 STK11 STK11IP STK16 STK17A STK17B STK24 STK25 STK26 STK3 STK31 STK32A STK32B STK32C STK33 STK35 STK36 STK38 STK38L STK39 STK4 STK40 STKLD1 STMN4 STRADA STRADB STYK1 STYXL1 SUCLA2 SUCLG1 SUCLG2 SUCNR1 SULT1A1 SULT1B1 SULT2A1 SUOX SV2A SYK SYN1 SYNC SYT2 SYTL4 TAAR1 TAB1 TAB2 TACR1 TAF1 TAF1L TAOK1 TAOK2 TAOK3 TAP1 TARS1 TARS2 TAS1R2 TAT TBCK TBK1 TBXA2R TBXAS1 TCN1 TEC TEK TESK1 TESK2 TEX14 TF TFF2 TFPI TGFBR1 TGFBR2 TGM2 TH THAP12 THNSL1 THRA TIE1 TK1 TK2 TLK1 TLK2 TLL2 TLR2 TLR7 TLR8 TMLHE TMPRSS15 TNFSF11 TNFSF13B TNIK TNK1 TNK2 TNNC1 TNNC2 TNNI3 TNNI3K TNS2 TOP1MT TP53RK TPD52L3 TPH1 TPI1 TPK1 TPMT TPSAB1 TPSB2 TPTE TPTE2 TRAF3IP3 TRAPPC1 TRAPPC2 TRAPPC3 TRAPPC4 TRAPPC5 TRAPPC6A TRAPPC6B TRDMT1 TREM1 TRIB1 TRIB2 TRIB3 TRIM24 TRIM28 TRIM33 TRIO TRPA1 TRPM6 TRPM7 TRPM8 TRPV1 TRPV3 TRRAP TSKS TSPO TSSK1B TSSK2 TSSK3 TSSK4 TSSK6 TST TTBK1 TTBK2 TTK TTN TUB TUBA1B TUBA3C TUBA4A TUBA8 TUBB TUBB1 TUBB2B TUBB3 TUFM TWF1 TWF2 TXK TXNDC12 TXNRD1 TYK2 TYR TYRO3 TYROBP UAP1 UBA1 UBC UCK1 UCK2 UCKL1 UGCG UGDH UGP2 UGT1A9 UGT3A1 UHMK1 ULK1 ULK2 ULK3 ULK4 UPP1 UQCR10 UQCRB UQCRC1 UQCRQ UROD VAMP1 VAMP2 VARS1 VDAC1 VDAC2 VDAC3 VKORC1 VKORC1L1 VRK1 VRK2 VRK3 VTN VWF WARS1 WARS2 WDSUB1 WEE1 WHR1 WNK1 WNK2 WNK3 WNK4 XYLB YARS1 YARS2 YES1 ZAP70 ZC3HC1 ZFY ZMYND8

Column: media-4.xlsx-Secondary_Screen_Library_Guides-Gene_target; media-4.xlsx-iAssembloids-noCyto-gene; media-4.xlsx-iAssembloids-AstroMedia-gene; media-4.xlsx-iAssembloids-AstroandCytokines-gene; media-4.xlsx-iAssembloids-plusCyto-_Normal-gene; and 2 more
Caption: we curated a list of 68 genes that fit the criteria for further validation (**Table S4**)  Table S4. Secondary survival screen in different media conditions sgRNAs and phenotypes (related to Fig. 3)The first tab provides protospacer sequences and phenotypes from the validation screens are listed for all sgRNAs from the secondary survival screen library (see Methods for details). For the protospacer sequences, columns are: sgRNA identifiers, protospacer sequences, gene target, and strand. The subsequent tabs provide phenotype information for the secondary validation screens (Media conditions: iAssembloids with astrocyte media, astrocyte media with cytokines, standard conditions, standard conditions with cytokines, BrainPhys™ Media; Culture conditions: 3D neurons only and 3D neurons with microglia). For the phenotypes from the different screens, the columns are: targeted transcription start site, knockdown phenotype, P value, targeted gene, and the gene score (product of phenotype × −log10(P value))
Genes (68): AAK1 AK5 AKAP13 AKAP4 ARF6 ATP6V1C1 BTNL2 CACNA1B CACNB1 CALB1 CCS CDK13 CDK5 CDK8 CHMP2B CHRNA7 CLU CRIM1 CTDSP2 CYGB DBI DCK DCTN1 DECR1 ENO3 EWSR1 FECH FUS GABRA2 GPRC5A GSK3B GUCA1A GYG1 HIBCH HLA-DRA HMGCR HMGCS1 IRAK1 LMAN1 MAP3K12 MAP3K4 MATR3 NEFL NPR1 PANK2 PDHA2 PFKP PKN2 PPIA PPM1E PPP2R5E PROC RAB10 RPS6KA4 SCARB1 SCN1B SLC16A1 SNCG SNRK SPG11 SPHK1 SSH2 STX1B SYNC TLCD3B TLK2 TTN UQCRQ

Column: media-4.xlsx-iAssembloids-noCyto-index; media-4.xlsx-iAssembloids-AstroMedia-index; media-4.xlsx-iAssembloids-AstroandCytokines-index; media-4.xlsx-iAssembloids-plusCyto-_Normal-index; media-4.xlsx-3D_Neuron_Only-index; and 1 more
Genes (57): AAK1 AK5 AKAP13 AKAP4 ATP6V1C1 BTNL2 CACNA1B CACNB1 CALB1 CCS CDK13 CDK5 CDK8 CHMP2B CHRNA7 CRIM1 CTDSP2 CYGB DCK DCTN1 DECR1 EWSR1 FECH FUS GABRA2 GSK3B GYG1 HIBCH HMGCR HMGCS1 LMAN1 MAP3K12 MAP3K4 MATR3 NEFL NPR1 PANK2 PDHA2 PFKP PKN2 PPIA PPM1E PPP2R5E RAB10 RPS6KA4 SCARB1 SCN1B SNCG SNRK SPG11 SPHK1 SSH2 STX1B SYNC TLCD3B TLK2 UQCRQ

Column: media-3.xlsx-Day14_NeuroD_all_genes-index; media-3.xlsx-Day28_NeuroD_all_genes-index
Caption: (14 and 28 days in culture) to uncover genes controlling neuronal survival (Fig. 3A, **Table S3**)  Table S3. Phenotypes from the primary screens using the H1 and neurodegeneration libraries (related to Fig. 3)Phenotypes from the H1 library screen (day 14 iAssembloids, day 28 iAssembloids, day 14 neurons with TCW (serum) astrocytes, each in different tabs) and neurodegeneration library (day 14 iAssembloids, day 28 iAssembloids) are listed for all genes targeted H1 and neurodegeneration library, respectively (see Methods for details). Columns: targeted transcription start site, knockdown phenotype, P value, targeted gene, and the gene score (product of phenotype × −log10(P value))
Genes (311): ABI3 ACTN3 ADAM10 ADGRF4 AGT ALAD ALS2 ANG ANXA11 AOAH APEX1 APOC1 APOC4 APOE APP AQP11 AR ARHGEF28 ASPHD1 ASPM ATP13A2 ATXN2 B4GALT6 BCAM BCL11B BCL6 BIN1 BNIP1 BPHL BTNL2 C9orf72 CALB1 CALHM1 CASS4 CCDC126 CCNF CCR2 CCS CD2AP CD33 CDH13 CDH22 CELF1 CFAP251 CFAP410 CH25H CHCHD10 CHCHD2 CHGB CHMP2B CHRNA2 CHRNB2 CNTF CNTN2 CNTN4 CNTN6 COL15A1 CPLX1 CR1 CRHR1 CRIM1 CRYM CSF1R CSNK1G3 CST3 CX3CR1 CXCR4 CYP2D6 DAO DAP DAPK1 DCC DCTN1 DENND11 DIAPH3 DISC1 DLG1 DNAJC6 DNM2 DOC2B DSG2 DUOX1 DYNC1H1 ECE1 EFEMP1 EGR2 EIF4G1 ELP3 ENTPD7 EPHA1 EPHA4 ERBB4 ERLIN1 ERMARD ESYT2 EWSR1 FAH FAM171A2 FBXO7 FERMT2 FEZF2 FGD4 FGGY FIG4 FMNL1 FUS GAB2 GAPDHS GDAP1 GDPD3 GGA1 GIGYF2 GLE1 GPR141 GPSM3 GRB14 GRN GSN HEXA HFE HLA-A HLA-C HLA-DQA2 HLA-DRB1 HLA-DRB5 HLA-F HNRNPA1 HNRNPA2B1 HSPA9 HSPB8 HTRA1 HTRA2 HTT IGHMBP2 IL1A IL1B IL33 INPP5D IQSEC1 ITPR2 KCTD21 KDR KIF1B KIF5A KIFAP3 KLHDC8A KLHL7 LDLR LEMD1 LIF LITAF LMNA LMNB1 LOX LRRC37A3 LRRC75A LRRK2 LUM MAOB MAP3K14 MAPT MATR3 MEF2C MOB3B MOBP MS4A4E MS4A6A MTMR2 MYO15A NAP1L5 NDRG1 NECAB1 NECTIN2 NEFH NEFL NEK1 NETO1 NFASC NIPA1 NME8 NT5C1A ODR4 OGG1 OMA1 OPTN ORAI3 OTC PAQR8 PARK7 PCDHA3 PCNX1 PCP4 PFN1 PGBD1 PGBD5 PICALM PINK1 PIP4P2 PLA2G6 PLCG2 PLEKHA6 PMP22 PNPLA6 POLR1F PON1 PON2 PON3 PRKN PRNP PRPH PRPS1 PRRT2 PRSS36 PRX PSAP PSEN1 PSEN2 PTK2B PVR RAB10 RAB7A RAMP3 RASSF5 RBMS1 RHOT1 RIC3 RIN3 RNASE2 RNF19A RUNDC3A SBF2 SCN7A SELL SEMA6A SETX SEZ6L2 SH3TC2 SHISAL2A SIGMAR1 SLC1A2 SLC24A4 SLC26A7 SLC2A13 SLC39A11 SNCA SNCG SOD1 SOD2 SORCS1 SORL1 SPAST SPG11 SPG7 SPI1 SS18L1 STK31 STX1B SUSD1 SYNJ1 SYT9 TAF1 TAF15 TARDBP TBK1 TBKBP1 TFAM TGFB1I1 THRA TIA1 TLCD3B TMEM106B TMEM163 TMEM175 TMEM259 TNF TNK1 TNRC18 TNS3 TOMM40 TRAM2 TRAP1 TREM2 TRIM15 TRIM26 TRIP4 TRPM7 TRPV2 TRPV4 TSPOAP1 TUBA4A TYROBP UBQLN1 UBQLN2 UBTD2 UNC13A USP35 VAPB VCP VDR VEGFA VPS13C VPS35 VPS54 WDR35 YARS1 YPEL3 ZCWPW1 ZFP64 ZNF512B ZNF746 ZNF843
